Paper: PMC9637181
Source: Rummagene, which extracts columns of genes from supplementary tables. Genes are given as human symbols even where the study used another organism, and not in the table's order.

Column: 41467_2022_34383_MOESM4_ESM.xlsx-Supplementary_Data_3-Unnamed_14
Caption: these models we scanned for association 99 quantitative phenotypes of the UK biobank using BOLT-LMM**1**  Supplementary Data 1–3
Genes (16): GCLC, MARCHF7, ARMC2, NPEPL1, UMODL1, GRB10, HMGA1, CCND2, PLEKHA1, LSM3, THADA, KCNQ1, MAFF, IGF2, PDX1, INO80
